Paper: PMC6466622
Source: Rummagene, which extracts columns of genes from supplementary tables. Genes are given as human symbols even where the study used another organism, and not in the table's order.

Column: v1.xml-Table_1-Protein_symbol
Genes (43): RAB5B, SEPTIN7, MARCKS, EPB41L1, RAC2, SEC22B, WASL, RHEB, FKBP8, MARCKSL1, RAB6A, BASP1, S100A13, CNP, CHMP4B, CAVIN1, EPB41L2, SEPTIN9, CHMP5, GIPC1, DSG2, RAB39A, RAB9A, RAB6B, CD44, FNBP1L, EPS8, FERMT2, CDC42, RHOF, RALA, VAMP8, GNG12, FKBP11, BNIP1, RAP1A, YKT6, TRIP10, EPS8L2, RALB, VAMP3, SEPTIN11, CDCP1
